Paper: PMC8379367
Source: Rummagene, which extracts columns of genes from supplementary tables. Genes are given as human symbols even where the study used another organism, and not in the table's order.

Column: main.nxml--TOs_subtypes
Caption: are several other lipids based nanocarriers have been tested in preclinical studies (Table 1, **Table 2**)  Nanocarrier-based TO-formulations for cancer therapy in clinical trailssiRNAPLK1MYCVEGFTAAOX40LSTMN1CEBPARNA
Genes (5): CEBPA, MYC, PLK1, STMN1, VEGFA
